Source: Rummagene, which extracts columns of genes from supplementary tables. Genes are given as human symbols even where the study used another organism, and not in the table's order.

Genes (27): GPX7, GSTT2, GPX2, GSTZ1, GCLC, GSR, GPX1, GSTA4, GSTM4, GSTP1, GSS, GSTM3, GSTM2, GSTM5, GCLM, GSTO1, GSTA3, ABCC4, ABCC1, GSTA1, GSTO2, ABCC2, ABCC3, GPX3, GPX5, GPX4, GSTM1
Column: ejhg2011236a.nxml--Unnamed_1
Caption: at an r2 of 0.60 or 0.90. The different simulation scenarios are listed in **Table 2**  Simulation scenariosGeneABCC1ABCC2ABCC3ABCC4GCLCGCLMGPX1GPX2GPX3GPX4GPX5GPX7GSRGSSGSTA1GSTA3GSTA4GSTM1GSTM2GSTM3GSTM4GSTM5GSTO1GSTO2GSTP1GSTT2GSTZ1

Paper: PMC3330217
